Paper: PMC8382793
Gene lists read by software from the paper's tables and supplementary files (Rummagene). Names were converted to human gene symbols, whatever the organism studied; row order is not kept.

Column: fped-09-719679.nxml--Unnamed_0
Caption: coagulopathy. The results of his clinical cytokine panel from day +54 are shown in **Table 1**  Results from cytokine panels obtained clinically to guide immunomodulatory therapiesIL-1βIL-2IL-4IL-5IL-6IL-8IL-10IL-12IL-13IL-18IFN-γTNF-αGMCSFCXCL9sCD163sIL-2R
Genes (9): CSF2 CXCL9 IL10 IL13 IL18 IL2 IL4 IL5 IL6
